Paper: PMC4950754
Gene lists read by software from the paper's tables and supplementary files (Rummagene). Names were converted to human gene symbols, whatever the organism studied; row order is not kept.

Column: 13148_2016_Article_246.nxml--Unnamed_1
Caption: (false discovery rate P < 0.05) altered in the group with obesity (Additional file **2**)  Differentially methylated cytosines (DMCs; P < 0.05) that had a negative relationship with gene expression (FDR P < 0.05)GeneATG2AATG4AC21orf2GKKDM4BKIAA1161MRFAP1POLR3CRPS6KA3SETXSORBS3ZNF451
Genes (12): ATG2A, ATG4A, CFAP410, GK, KDM4B, MRFAP1, MYORG, POLR3C, RPS6KA3, SETX, SORBS3, ZNF451

Column: 13148_2016_246_MOESM2_ESM.xlsx-sheet_1-Unnamed_5
Genes (88): ABCB8, ATG2A, ATG4A, ATXN10, BTBD3, C1orf52, CCDC157, CDADC1, CDK14, CDPF1, CEP72, CFAP410, COPS5, CRAT, CTBS, DELE1, DNAJC3, DR1, EIF2S2, EIF4E2, ERCC6L2, ETF1, GCC2, GK, GOLGA6L1, HAUS7, HDDC2, HPS5, IER5L, IFT43, ITFG1, KDM4B, LDB2, LNPK, LZTR1, MGST3, MIER3, MKRN1, MRFAP1, MSRB2, MTPN, MYORG, NDUFC2, NMT2, NUDT3, ODC1, PHAX, PIGC, PLAAT4, POLR2I, POLR3C, RAN, RBM17, RER1, RNF7, ROCK2, RPS6KA3, SETX, SMIM7, SNAPC3, SNRPA1, SORBS3, SYNC, TMEM120B, TMEM14B, TMEM165, TMEM185A, TMEM50B, TMX4, TRAPPC4, TRUB2, TSFM, TTF1, TYW2, UBA3, UBALD2, UBB, UBE2W, VKORC1L1, VPS37A, WIPF2, ZBED6, ZNF383, ZNF385C, ZNF45, ZNF451, ZNF658, ZNF75A
